Paper: PMC5226503
Source: Rummagene, which extracts columns of genes from supplementary tables. Genes are given as human symbols even where the study used another organism, and not in the table's order.

Column: oncotarget-07-49232-s002.csv--Unnamed_6; oncotarget-07-49232-s003.xlsx-Sheet1-GeneSymbol
Caption: of 1509 genes (represented by 2804 probes in Affymetrix U133Plus2.0 array, as shown in **Supplementary Table S1**)
Genes (1505): GK5 IMPACT SLC17A1 GXYLT2 BHMT PAQR6 CCKBR PLA2G3 CMAS HS2ST1 NR2F2 B3GALNT2 MCCC1 PCYT1B ASMTL ACACB ABCA3 SLC25A48 ACSM3 TMPRSS6 HADH ANXA10 MVK CARNS1 CELA3A ADRA1D ACP3 SDS B3GALT2 FAH KL ATP9A ACAD8 PLPP2 MTMR12 PTDSS2 FOXE3 MYBL2 ELOVL4 HYAL4 SBF2 ABCA2 CYP4F22 LCN1 DGAT2 GGTLC1 FABP4 PNPLA6 SLC6A6 SLC22A7 SH3GL1 MTMR9 RNPEP CYP4F8 ACP2 SLC35B1 SLC25A28 HSD17B1 UGT2A3 PGLS PLSCR4 SLC7A5 MGLL SLC25A12 UPRT FABP2 GALNT11 SLC1A3 LCAT ATP10D PGD GOT2 GPX8 SLC25A41 SACM1L BCAT2 SBF1 OCRL BRS3 OSBPL7 ASL G6PC1 PKLR GYG1 OSBPL5 PGAM2 FAXDC2 GNS RGN SPTLC1 CYP4A11 SLC6A19 CPT2 SLC22A24 CHST5 SLC25A17 GALNT13 GLA ADPGK ALOX5 CNBP DDO PITPNM2 REEP5 GALNT16 PAPSS1 HK2 AZIN1 SC5D SORCS2 GLYATL2 CDK12 CDO1 OSBPL2 SLC1A6 ANXA1 IDH3B RXRA DGKI LYPLAL1 SLC27A4 MRPL2 PLIN5 ALDH18A1 TMEM176B PIP5K1A EPM2A RXRG PPARD CYP19A1 SLC6A15 ST3GAL2 ING4 CDK18 HK1 CELA2B MYB SLC2A12 ATP8B1 SORBS2 ELANE MPDU1 PDHX B3GNT4 MMD2 LARGE1 ARL6IP5 PLA2G2F SEC14L4 SLC38A1 FAM177A1 ALDH9A1 ALOXE3 SLC2A13 CHAT SYNJ1 GDPD5 NFS1 BPNT1 SLC25A43 RBP5 GLYAT SCD SLC5A12 SLC1A5 ZCCHC9 ARHGEF3 PLCH1 PLA2G1B SREBF1 HSD17B10 ODC1 CLVS1 BPIFB1 SLC2A1 PYGM ALAS1 FAHD2A DHCR7 RDH10 CYB5B GCK CHST3 QPCTL ACBD4 GALT SLC25A39 MAOB PAQR8 GRHPR MTMR7 MECR PAQR5 REEP6 HSDL1 KMO MDH1B CDC5L MCEE OSBPL6 HSD17B12 HDC CERS5 ACADL SLC7A3 GCDH BPIFA3 LDHA ALDH1A1 SLC25A4 PLPP5 ING5 GXYLT1 RBKS ADHFE1 NDUFAB1 ALOX15 NMUR1 PDK3 OGDH PRKAA2 DECR1 PLA2G2E PHYKPL GNPDA2 GPX2 APOL5 EBPL PEX19 GPT2 DLAT CRYZL1 SLC67A2 UROD PYCR1 SLC22A5 STAR ACOXL PPP2CA PTCHD1 ABCA12 OSBP2 SLC5A4 SH2D1B XYLT1 PTGR2 PLEKHA3 GRPR EIF2B5 LALBA HMGCS1 SLC25A35 SLC38A6 CHST1 SLC1A1 AASDH ELOVL1 MMD SLC25A5 SGPP1 SLC7A14 B3GAT3 SORBS1 RDH12 ACSL6 RPL8 OSBPL8 ALDOC PTPMT1 MANBA SLC27A2 SLC25A18 PLPP6 CYP3A5 PTGES TKFC ARSL CDK13 UGT2B4 CBR1 MRPL12 SPTLC3 ACO2 GMPPA ISYNA1 GUSB HVCN1 SLC5A7 NPC2 SLC5A10 CYP1A1 ACSM5 FABP6 GALM HSD3B2 GPD1 CRYZ CETP ACSBG1 GLUL TKTL1 HK3 INPP5F ACOX1 TASP1 PRPS1L1 SLC1A7 ARSI SLC25A42 GALE HSD11B1 PIGM DPAGT1 PPOX EHHADH GDPD1 ARSA ALOX15B B3GNT5 SNX15 SLC45A1 CYP27B1 PIP5KL1 PFKFB4 MTMR1 ARG2 SLC22A4 HSD3B7 LBR ADRB3 ADH6 CHRAC1 AGA SHBG SLC7A2 SLC7A13 CDIPT GSK3B SEPHS2 SLC6A17 PREB PRODH AQP3 CPT1A SLC22A1 SLC35A4 CDS2 CBS PPP6C ENOPH1 ADRA2C B3GNT8 CHI3L2 SLC22A6 SLC6A9 CRLS1 SLC25A30 GALNS SLC17A4 SDHC AGXT FOXP4 SDR42E1 CYP7B1 ADH1B NUAK1 ING3 PDP1 OGDHL NTSR2 FMO4 MYORG GALNT6 HSD17B2 PNPLA7 DPM1 PAQR3 ECHS1 CTBS PLCB1 HMGCS2 SEC14L3 CLVS2 PLA2G2A ALDH1A3 PTEN ARSB CDY1 ALDH8A1 PFKP ANKS6 ST6GALNAC4 GCNT3 ING1 ARHGEF28 DTD2 ABCG2 INPP5J BCKDHB YPEL1 MCCC2 PLCG1 COX10 OAT GLDC PPP5C G6PC3 CYB5R1 LIPG HACL1 GAPDH CYP4F2 NSDHL GGT5 ADRA1A HSD11B2 TRHR CRAT MAN2A1 ST6GALNAC5 SLC6A13 NET1 APOC3 PMM2 SLC37A1 CLPTM1 CYP39A1 SLC6A18 HIBADH FBP1 GIP DAO CDK9 ALDH3A1 FAAH SLC66A3 DISP1 PMM1 GBE1 SDR9C7 GLB1 FTCD HUNK PTDSS1 SMPD2 APOF SNAPC4 BPIFB4 NANS TSPO ASNS IMPA1 ANXA9 RDH16 CYB5R3 CLPTM1L GPR101 SLC6A16 PI4KA PIK3C2G SLC38A5 B3GNT2 GALNT17 ATP8B4 ABCG8 MAT1A GALNT10 PGK1 PHKA1 LDHAL6B MDH1 CHKB PLA2G4F ABCD1 SLC22A23 SARDH PIGQ SLC5A3 SLC25A20 ALAS2 MTHFR SLC25A45 BDH1 NR2F6 CDKL3 PPME1 SORT1 SHMT2 ST3GAL4 GLYR1 ACER1 GCAT CHST2 ALDH7A1 B3GALNT1 IDUA GLB1L PPARGC1B ALG2 AGMAT ACAT1 AQP10 ELOVL5 FGGY SLC25A44 DPH5 SORD PAEP DHRS12 SUCLA2 MTMR6 DHRS7C REEP3 DMGDH PPP1R3E GPT PGK2 OSBPL9 PHKA2 ABCA6 RPS6KL1 PFKFB2 PGLYRP3 NAGS BPIFB6 PFKFB1 PLPP7 DHRS1 SDR39U1 SULF1 GALNT15 PLPP4 LARGE2 GCLC SLC25A38 B3GNT9 PRSS21 SDSL ENO1 ELOVL7 PRKAG3 ALDH3A2 ACBD5 IDH1 ABCA8 KYNU GTPBP8 ASPG DGKD ABCA9 PAQR9 RPS6KC1 ARSK PPP1R3A PRP4K MGST2 CDK10 RBP1 TMPRSS15 ACADVL TSSK4 UGT1A8 CD36 RNPEPL1 SLC2A2 HKDC1 APOLD1 CDK20 B4GALT7 OSBPL1A MSMO1 CYB5A NPC1 HSD17B3 SLC6A3 NEU3 HOGA1 ALDOB ENO3 HAS3 SLC25A40 ARV1 CYP3A4 CELA3B PLA2G4C LPIN1 ME2 GLTP KDM1A CYP4Z1 ACADM CYP1A2 PYCR2 EIF2B3 GNPTG CHID1 NUDT11 CDK7 LTA4H PHGDH PPP2CB PPRC1 PLD2 INPP1 MTMR11 SHMT1 SLC25A29 PROCA1 ERAL1 BRSK2 HPDL ACO1 FOXP2 PRKAA1 ANXA6 ACSL1 UGT2B28 GCG SLC45A4 ANXA2 ADSL SLC5A6 CAV2 PNPLA4 B3GNT6 DHRS7B OXCT2 GK2 OSBPL10 CELA1 ASS1 DTD1 ENGASE CARS1 PPP3CC SLC3A1 USF2 B3GAT2 G6PC2 TMPRSS3 PCK2 SGMS2 HMGCLL1 SOAT1 CERS2 MAEA PLEKHA8 PPARA MFSD8 ATE1 GOT1L1 PSPH SLC5A11 ABAT DBI SLC61A1 FDFT1 PITPNC1 SLC7A9 LDHD SCAP ABCD2 DGKE HSD3B1 GMPS PLD5 GPX7 SLC22A13 METTL1 ACSF3 PDHB HAS2 CSAD SGMS1 MELK B3GAT1 GBGT1 SLC75A1 SLC25A21 ENO2 ECI2 SH3GLB2 FOXRED2 IDH2 DHRS3 GCNT4 REEP1 GPAA1 MAN2A2 GPR39 ST6GAL2 BRSK1 TSSK1B CHIA CERT1 TTPA PLCE1 ACSS3 SDHD SIK1 MLNR RENBP EXT2 ARHGEF18 GANAB STARD3NL CYP7A1 GFPT2 ACOX3 CAV3 ANXA5 DISP3 PLPPR2 KYAT1 SLC25A32 SLC7A10 B3GALT1 SLC17A5 ME1 SLC25A6 OSBPL3 PGM1 EXT1 YPEL3 AANAT HSD17B11 PNPLA2 GLT1D1 GYS1 PAQR7 LCN8 PTGR3 ATP10B FA2H PIK3C3 TSSK3 GNPDA1 ABCG1 ANKRD22 PDPR TMPRSS13 ALDH5A1 PTGDS EBP UGT8 SLC6A14 PRKAB1 ANXA11 ACSM2B SLC5A1 HNF4A NMUR2 APOL2 LYPLA1 ABCD3 LPA ARG1 YPEL2 ASNSD1 PAOX SLC38A2 VAT1L TKTL2 ACOT7 RLBP1 HEXA ODR4 GANC COQ6 SLC38A7 AMACR LCN10 GALK1 ACOT9 ACAD9 SLC2A10 SLC1A2 XYLT2 YPEL5 GCNT1 NMBR ST6GALNAC6 SEPHS1 GLUD2 PLD4 ACOT11 DHODH FUT1 HDHD5 USF1 CEPT1 CBR3 PLCB2 AASS GPX3 DHRS9 SLC25A34 ECI1 SLC71A1 A4GNT OSBPL11 LYPLA2 SEC14L2 ABCA5 ELOVL3 DECR2 SLC5A2 PITPNA SMOX PLCD1 UGP2 SLC45A3 SLC7A1 PGLYRP1 INPP5B LCN6 ALDOA NTSR1 PPP3CA ST3GAL5 PLA1A SI ALG5 PFKM SVOP PITPNM1 ASMT NEU2 SLC35A1 SUCLG1 SLC25A10 SEC14L5 PLSCR1 UGT3A1 INPP5D HEXB ARSF SPAM1 HGD ECHDC1 PRAF2 ACSM2A CYP4X1 NR2F1 RPE ABCA13 GALNT14 MTTP PEX3 AMDHD1 CDYL CHPT1 ETFA SLC17A7 CRABP1 FOXI1 UGCG UCP1 GDPD3 SLC22A14 SLC25A27 IGF2 CPTP CDK4 GDE1 SLC6A7 GMDS DMTF1 SEC14L1 ST3GAL6 DHRS7 GPD1L DRD2 GALNT2 PNPLA1 UXS1 FH PLA2G7 APOL4 GPI LCN12 CTBP2 KYAT3 POLE4 WWOX ALDH6A1 SLC22A16 PLCL2 ACCS IVD TSPO2 GAA SLC27A6 ANXA4 PLSCR2 GOT1 STARD6 DLD SHPK ALDH1B1 CYP46A1 BCAT1 SLC6A2 NR2C1 ADRB1 BPIFB2 ANXA13 DGKH TMPRSS2 CYP3A43 PLA2G2D CERS4 PPP1CA PLPP1 GTPBP3 FOXE1 SLC22A9 ATP8A1 GALNT1 GLB1L3 SLC6A8 SLC2A3 CAD ACSF2 PPP1CC PLA2G6 CYP4A22 ZCCHC7 PLCH2 CRABP2 PAPSS2 ADH4 STS ACSL3 TMEM176A COQ2 SLC25A1 WDR54 TNS1 SLC2A4 ATP9B SLC6A1 ALDH2 ACACA SH3RF2 HAO2 ALDH4A1 THNSL2 SLC36A4 PRKAG1 DBT SLC25A23 PCK1 ME3 FIG4 SLC22A12 DDC GLS HACL2 INPP5E HPGD UGT2B17 NUDT10 SLC17A3 NPL RBP2 IDH3A LDHAL6A GLS2 GADL1 LPIN3 PPAT REEP2 SH3RF3 PDHA1 GDPD2 PDHA2 ECHDC3 INPP5K PLAA PNPLA3 GGT6 CRYL1 PLD1 AP5Z1 SLC25A3 CDK5 AGXT2 TSSK6 GALNT18 LIPA PXYLP1 CHST7 SRR SH2D1A ATP11A SUCLG2 CDK16 GALNT5 PLCG2 PLCB4 STARD4 ATP8A2 APOA2 SLC25A14 PAQR4 ADK MTMR2 HMGCL STARD10 PTCHD4 INSIG1 PPP4C PLA2G5 SORCS1 PLCD4 ALDH1A2 ST3GAL3 HSD17B4 ZNF593 PCYT2 CDK17 PIK3CD PLCL1 ACADSB ABCA7 TREH SH3RF1 IDS TACR3 PPP1R3C ACSS2 GYS2 IGF1 WSCD2 SORL1 CDK8 SLC37A2 PLD3 PTCH1 CYP26A1 SREBF2 NFYC ACSBG2 SLC38A11 NFKBIB AMT PDP2 GAD2 LCT SLC25A37 MOGAT3 IDH3G UCP2 OTC MOGAT2 SLC25A53 PCYT1A CYB5R4 ADRA1B CDK1 PPARG CDK14 GYG2 GALNT7 HADHA DGKZ LIPJ SCARB2 SLC25A24 CDKL1 PDK1 PPEF2 CYB5R5 PIK3C2B LCNL1 GNE ABCA4 CTNS PC SLC7A8 CDKL2 AGPS GALNT3 HSD17B14 ATP8B3 KLB ABCA1 TSSK2 TMPRSS11E PM20D1 TAT CROT PGLYRP2 LIPI ARHGEF2 SDHA ACADS FDPS SLC2A9 INS ADH1A B3GNT3 PLCB3 SORBS3 SLC25A22 OXSM MAOA TP53I3 SPTLC2 SGSH SDHAF3 HPD SLC17A2 H6PD SLC71A2 ACAT2 PLPPR3 LCN15 NAGA ADIPOR1 HSDL2 ST3GAL1 SAMD8 MMUT SLC22A11 TPI1 CDK15 GLYCTK SLC7A6 TDO2 CYP4F3 PDE3B L2HGDH FTCDNL1 PLPP3 PGM2L1 LBP DHRS2 IREB2 SGPP2 PLIN1 SLC27A1 FABP7 ANXA3 SLC27A3 CH25H GALNTL5 THNSL1 AUH SLC25A11 CRYM CHST4 ACSS1 FMO1 ATP11B EXTL3 BCKDK OSBP MAN2B2 ACP4 SLC6A20 ZCCHC13 SLC25A31 TGDS RBP7 FOXRED1 LCN2 CYP8B1 PAFAH2 GAPDHS ACSL4 PYGB DCT FOXF2 CTBP1 PARG EXTL2 PLCD3 ANXA7 SLC7A11 CHI3L1 SLC2A5 AWAT1 ADIPOR2 PRKCSH AQP9 SLC1A4 PNPLA5 SLC22A17 SLC25A15 XXYLT1 PIP5K1B CHIT1 PTGIS ACOX2 CHKA ALOX5AP PTK7 SLC25A26 INSIG2 ACSL5 SH3GL3 HPN SLC17A6 TYRP1 MRI1 SGPL1 PECR SLC5A5 LDHC MOGAT1 KHK ING2 SCLY MAT2B LIPH MAT2A NAGLU ETNK1 PNLIP YPEL4 LGSN DCTN6 TMPRSS11D CTH C20orf173 PRODH2 SLC5A9 DRAP1 PDXDC1 SORCS3 ALDH1L2 ACSM1 SIK2 SLC37A3 SLC38A4 PRPS2 CERS6 MDH2 SLC35B3 OBP2A GK PFKL PIK3C2A UBIAD1 PDK2 GPX1 CDK6 SCD5 CS CYP27A1 PCCB PLA2G15 NR2E1 PIK3CB HIBCH SLC36A1 OVGP1 GGT7 BPI EDNRA ST6GALNAC1 EDNRB ADH7 GCNT2 TNS3 QPCT ALOX12B B3GNT7 MIOX LDAH SLC17A8 STARD3 SLC35B4 CDK19 ETNK2 LTC4S PKM FABP1 ALDH1L1 DPYD CMBL APOL3 B3GALT5 ABCD4 SLC6A4 NR2C2 GALNTL6 CDKL5 PITPNB SLC25A36 SDR16C5 CYP1B1 SLC35A3 IL4I1 ATP8B2 CLPS RTN4IP1 BPIFA1 CARS2 PRKAG2 CDYL2 PHKG2 SH3D19 SLC7A4 IMPA2 HSD11B1L LIPC PI4KB SLC6A11 SLC38A10 ST6GALNAC2 DGKQ NCF4 MMAA MTMR4 CPT1C TTPAL SLC25A33 APOL6 ARSD ECHDC2 D2HGDH TTF1 CNDP2 HSD17B6 SLC35A5 BPNT2 SLC25A47 PPEF1 TMEM256 FMO3 LDHB ESD PHKB LIPF MCAT UGDH APMAP UCKL1 PPP1R3F NPC1L1 PMP2 LPIN2 STARD7 SLC3A2 GBA2 MYBL1 ETNPPL SVOPL GALNT12 UGT1A6 UCK1 PFKFB3 PPP1R3D PTCH2 SLC22A25 SLC25A2 CYP4V2 RDH5 PCCA SLC25A25 FUT2 PPP1CB SLC25A19 XYLB STARD5 SLC25A51 PLIN3 BPIFC GLB1L2 GHSR GPX5 CPS1 LCTL PDK4 PLA2G4A PLPPR4 SLC2A8 SOAT2 VAT1 FABP3 ATP10A PLIN4 SLC6A12 ST6GAL1 MPI PNLIPRP2 FDXR GAD1 AACS CYP4B1 HAS1 GFUS SLC45A2 SLC27A5 BHMT2 FAHD1 GALK2 SLC22A3 PIGA MTMR10 SLC22A8 MFSD1 UCP3 SLC32A1 MTR SLC5A8 PIK3CA SLC35A2 ALDH16A1 MGAT2 PYCR3 NOXRED1 SUGCT ATP11C GALNT8 DHCR24 ABCG5 GLUD1 PRPS1 MTMR3 HAO1 ST6GALNAC3 TKT SYNJ2 A4GALT ADH5 ELOVL6 CAV1 MTM1 ADRA2A ADRB2 ALG3 GPR37L1 TALDO1 RDH11 FBP2 PPP3CB ADI1 ACOT12 PLCZ1 OXNAD1 SULF2 CERS3 PPARGC1A SLC7A7 CNDP1 SLC38A9 ST14 TMPRSS11B KDM1B SLC22A2 FASN DISP2 PISD SLC2A11 TPTE BPIFA2 ALDH3B2 ACAD10 GSK3A ADRA2B SH3GLB1 SDHB SNRK HNF4G NEU4 PNPO PGM2 ABCG4 CDK2 MAN2B1 BICC1 SLC25A13 G6PD TM7SF2 PIP5K1C PPP1R2 NFKBIA PGLYRP4 RDH8 GCNT7 PHKG1 DLST PIK3CG FMO2 LPL PTGR1 SELENOI CDS1 AADAT SLC17A9 PSAT1 INPPL1 PNLIPRP3 ELOVL2 SLC22A15 PPP1R3B PYGL PLTP ALOX12 GFPT1 OXCT1
